Source: Rummagene, which extracts columns of genes from supplementary tables. Genes are given as human symbols even where the study used another organism, and not in the table's order.

Genes (8): CASP3, CDK1, FAS, GAPDH, LY96, PARP1, TNFSF10, ZBP1
Column: 41598_2025_6376_MOESM2_ESM.docx-0-Gene

Paper: PMC12219422
